Paper: PMC9762085
Gene lists read by software from the paper's tables and supplementary files (Rummagene). Names were converted to human gene symbols, whatever the organism studied; row order is not kept.

Column: 12920_2022_1419_MOESM6_ESM.xls-Sheet1-Gene_ID; 12920_2022_1419_MOESM6_ESM.xls-Sheet1-Gene_Name
Caption: After the DEGs screened in each comparison group were analyzed by Venn, 1**6**  Additional file 6: Table S2. 166 differentially expressed genes were analyzed by Veen
Genes (136): ABI3BP, ACTG2, ACTR3C, ADAM19, ADAM22, ADAMTS10, ADD3, ADRA1B, ADRB1, ALPK3, ANKRD1, ANKRD34C, ANXA10, AQP1, ATP6V0D2, B3GNT5, BDKRB1, BMP1, BMP2, BMP4, BPGM, C11orf91, CACNG7, CAMKK1, CD180, CES1, CFAP298-TCP10L, CFB, CFLAR, CLEC3B, CMPK2, COL1A1, COL5A3, CSKMT, CTRL, CYP24A1, DCDC2, DKK1, EBF3, EEF1A2, EHBP1L1, EME2, EPHA4, FBLN5, FCRLA, FLVCR2, FTL, FZD6, GALNT18, GNAZ, GSTM3, GTF2IRD2B, HMCN2, HMGCS2, HMOX1, HOXA7, HOXD10, HOXD9, ID1, ID3, IKZF1, IL24, INKA2, ITPR2, KCNAB3, KCTD12, KIF9, KRT5, KRT6A, LCAT, LEFTY1, LFNG, LRRC31, LSP1, MASP1, MAT1A, MEST, MMP3, MYH13, NFATC2, NLRC5, NOVA1, NQO1, OGFRL1, OMA1, OSR2, PADI3, PANX2, PCDH19, PCOLCE2, PGAP3, PIR, PKNOX2, PLAT, PLEC, PLEK2, PLEKHA7, PODXL, PROS1, PRR33, PSD4, PTGDR2, PTPRR, PXYLP1, RELN, RFLNB, RGL1, RHOBTB3, S100A1, SC5D, SCARB1, SEC14L2, SELENOW, SERPINB7, SHISA2, SLC12A2, SLC19A2, SLC2A6, SLC6A8, SMAD6, SMAD9, SSX2B, TGM2, TMEM38B, TMEM64, TNFRSF11B, TNNT3, TXNIP, UCP2, WDR90, WNT10B, ZBED2, ZNF385A, ZNF385B, ZNF423, ZP1
